Paper: PMC12216496
Source: Rummagene, which extracts columns of genes from supplementary tables. Genes are given as human symbols even where the study used another organism, and not in the table's order.

Column: 41598_2025_Article_4470.nxml-Table_4-Phenotype
Genes (7): CDKN2A, DDA1, DNMT3A, GLRX5, LRRC42, POLB, QPCT

Column: 41598_2025_4470_MOESM2_ESM.xlsx-Supplementary_Table_4-Unnamed_2
Genes (6): CDKN2A, DDA1, DNMT3A, GLRX5, LRRC42, POLB
